Paper: PMC10078460
Source: Rummagene, which extracts columns of genes from supplementary tables. Genes are given as human symbols even where the study used another organism, and not in the table's order.

Column: peerj-11-15145-s009.csv--Gene
Caption: in 20.31% (n = 26) of the genes has been identified in our study (**Additional File 4**)  Association of DEGs identified by DEGRE with bipolar disorder  Click here for additional data file
Genes (24): PCCB CYP7B1 PANK2 EIF4EBP1 NIM1K SNRPA1 EPHA3 ST3GAL6 SLC5A3 PDE5A JAK3 SLC9C2 RPS18 LONRF3 RAB3D PLAGL2 NCK2 HELB PRKAB2 MKRN2 AHCTF1 PLEKHA8 NCKIPSD CHI3L1

Column: peerj-11-15145-s007.csv--ID
Caption: 18,152 genes for further DEGs’ discovery. DEGRE identified 133 genes as differentially expressed candidates (**Additional File 2**)  The 133 genes identified by DEGRE as differentially expressed candidates.The identification of the genes, log2FC value, P-value, Q-value and average log CPM value  Click here for additional data file
Genes (113): SMARCA2 MKRN2 MXRA5 RBP1 SPAG7 NCOR1 NCK2 STARD10 IRAK1BP1 SQOR PHKB TET1 ESYT3 PRKAB2 HSD17B12 AHCTF1 ANKH SLC5A3 COL17A1 ST3GAL6 SLC9C2 CD180 HM13 DIPK1C ATP5ME CYP7B1 EPHA3 ELMO2 C6orf62 NUP85 ETV3 LRRC39 KCTD20 MFHAS1 RAD51D LONRF3 RBSN KNSTRN HELB CTSZ FSD1 PPP2R2D ZNF765 COLGALT1 SUPT20H PTPN2 SNRPA1 FANCC DNA2 PLAGL2 NRDE2 RPS18 B4GALT5 KIF2A TRIM13 PCCB SLC12A3 FRZB PANK2 TNFSF13B GPR135 PUS3 FCGBP WNT5A ERLIN2 DNAJC9 TBC1D8 ADAM32 EFCAB13 HELLS PPP4R3A FHL1 MYH15 CLPX PIPOX MS4A6A LRRC37B NIM1K AP4E1 PDE5A FHL5 JAK3 E2F3 CDK5RAP1 TIFA FAM133B PLEKHA8 RC3H1 CHI3L1 NCKIPSD DGKK DOK3 HAUS3 MKI67 SPR ANP32A NUDT4 GGA2 IFNAR1 CA13 RNASEH2C SCHIP1 MRPS6 BCL2L13 SLC16A14 CA14 HNRNPLL RAB3D STAC PARP11 PABIR2 FNDC5 EIF4EBP1
